Paper: PMC11686133
Gene lists read by software from the paper's tables and supplementary files (Rummagene). Names were converted to human gene symbols, whatever the organism studied; row order is not kept.

Column: 41467_2024_55076_MOESM4_ESM.xlsx-Figure_5g-Unnamed_0; 41467_2024_55076_MOESM4_ESM.xlsx-ED_Figure_6c-Unnamed_0
Genes (6): OASL IL6 IGF2BP1 CXCL10 RIGI CCL5
